Paper: PMC3573008
Gene lists read by software from the paper's tables and supplementary files (Rummagene). Names were converted to human gene symbols, whatever the organism studied; row order is not kept.

Column: pone.0056668.s001.xls-Sheet1-Unnamed_3
Caption: Pathway enrichment for the zebrafish sex-biased genes (**Table S1**)  Sex-biased expressed genes in the zebrafish liver.(XLS)  Click here for additional data file
Genes (100): FZR1, LASP1, ZMYM4, ACSS2, PELI3, BIRC6, AGMO, ZFR, HSDL2, HNF1B, LRRC8A, GLYR1, INKA1, POLE3, MYLK, AMDHD2, PPP2R1A, PTCD2, GCLC, SPOCK3, STAM2, KCMF1, CEP57L1, KCTD1, LIPC, PTRH2, SPAG7, GNE, PSMA4, METAP2, CPT2, MYO1E, PDCD6, DPP9, MARK2, MIER3, PTPN1, AURKB, RANBP9, CUL3, SERPIND1, TTC39A, OSR1, ITM2C, APEH, KLHL26, MGRN1, PPP1R13B, FAM13B, EXOC3, USP7, UTP20, CELA1, MAEA, RAB2A, PDLIM5, ACLY, NXF1, FKBP8, VTN, ABCC3, CD2BP2, NFAT5, ARL6IP5, LMAN2L, PHYH, YIPF6, CDC34, MALT1, SLC13A1, ACACA, HAGH, ACTR10, IGFBP1, RPL21, ITGA2, UCP2, MPC2, APOOL, ZNF395, HSBP1, CD81, ACADVL, INHBB, CYP8B1, HYCC1, PKP3, ARPC1A, CBLB, ZNF239, FBLN1, MKRN1, NDUFB8, COL6A1, PRODH2, HMGB1, ERGIC2, SAR1B, RBM26, SERPINC1
